Paper: PMC12248247
Source: Rummagene, which extracts columns of genes from supplementary tables. Genes are given as human symbols even where the study used another organism, and not in the table's order.

Column: jgv-106-02127.nxml-Table_1-Target_gene
Genes (6): ADAM17, VEGFA, PSMA2, GPR87, EGFR, KCNQ2
